Paper: PMC11341372
Gene lists read by software from the paper's tables and supplementary files (Rummagene). Names were converted to human gene symbols, whatever the organism studied; row order is not kept.

Column: fimmu-15-1406041.nxml-Table_1-Protein
Genes (8): IL12B, IL18R1, TYMP, CCL8, ERAP1, IL23R, TNFAIP6, IL7R

Column: Table_1.xlsx-Table_S1-Unnamed_1
Genes (726): MMP9, CREB3L4, FLRT2, NTM, PLA2G2A, HDGF, APOB, ECH1, GLRX2, SERPINA3, CPNE1, PCSK9, CCL14, FLT4, LGALS3, IGFBP7, UST, GFRAL, RNASE1, NPW, TNFAIP6, CXCL11, TREM2, AFM, CD177, ADIPOQ, CXCL16, F11, HSP90B1, GSN, FUT5, CRHBP, PLEKHA7, SPINK1, CCN2, B3GALT6, VIT, SELPLG, TREML1, CCL15, IL7R, CDCP1, FETUB, NAAA, LILRA6, FUT8, HP, RAB6B, TIMP3, UROS, CKM, UBASH3B, GAA, CFHR5, ICOSLG, MAN1A2, EBI3, CSF2RB, NTN1, CD300A, PPID, GRN, ACE, PAM, CDON, IL17RA, PTPRU, NMB, PCDH9, H6PD, CNTFR, CST6, HPGDS, GLO1, MTHFS, TREML2, CCN4, KDR, CRP, NAGPA, ADAMTS13, IGLL1, ERLEC1, RET, HIBCH, LCT, TYMP, APOA1, ORM1, HSPB1, BPNT2, SFTPB, IL11RA, ERO1B, CRISPLD2, NCR1, EGF, PTGR1, CLEC4C, DKK3, PGM1, CCL18, TMEM132A, METTL24, CST3, ADAM12, NRP2, POFUT3, CNDP1, NEO1, CST5, C1orf56, CHIT1, RBP4, MRC2, NCAM1, TNFRSF10B, WFDC1, LGALS2, WFIKKN2, VSIR, DLK1, OLFM2, VEGFA, SFRP4, IL16, EPHB2, AGT, MBL2, SOD3, PLXNB2, PDE5A, TGFB1, DLL1, PTGDS, GPX7, SEMA3E, EPHB6, AKR1A1, SIGLEC7, CST7, BOC, AMY1A, GSTO1, ST3GAL1, GPNMB, CD33, CA8, SIRPB1, CSGALNACT2, CTSS, PATE4, TCN1, B4GALT6, ICAM1, SEMA4D, CP, FAH, JAM3, LRRC4C, MGAT2, CD200R1, B3GLCT, QSOX2, PIANP, FTCD, LAG3, UCMA, SVEP1, PRXL2A, PDIA3, SELL, FCRL4, CBLN4, KIAA1549L, CLPS, LYVE1, NTNG1, ADH4, AKR1C1, GLTPD2, DUT, C9, IL18RAP, TIMP2, ALPG, ERAP1, PSG4, IGFBP5, CTSC, SIGLEC9, OSMR, SERPINA4, FCRL6, MIA, FGF2, F13B, GNRH2, PTGFRN, LGALS9, PIGR, ARSB, SEMA3G, HPSE, FCER2, IGDCC4, IL6ST, ERAP2, PENK, RNASE3, CLEC12A, CD300E, IFNLR1, DYNLL2, IL18, DPT, SPINT3, DNAJC30, KIAA2013, TGFBI, KLRB1, FMOD, AHSG, NPTX1, FGFR3, CD48, ISLR2, PI3, CLMP, RSPO3, S100A4, CSF1, C1QL1, MPO, CACNA2D3, B3GAT3, PRCP, ASPN, MANSC1, DPP7, GNMT, POMGNT2, COL15A1, ECM1, CYB5D2, CHST9, PNLIPRP2, LRIG3, NUDT9, NPPB, ARHGAP1, SPON1, SNCA, NQO2, TCN2, FAM3B, SCARF1, SIGLEC6, PZP, CLIC5, PLA2R1, RARRES2, NELL1, KYAT3, PLAT, POFUT1, SPATA20, RETN, NFASC, CNTN2, XCL1, MYORG, MATN4, NMRAL1, PTN, TIMP4, MSMB, CLEC11A, ALPP, IFNAR1, MAN2B2, CD7, MANBA, IL27RA, CNTN4, GKN2, POSTN, IFI16, PLAU, LGALS3BP, CCL3L1, ADGRE2, ICAM5, CCNH, CD300C, CROT, TPST2, IL7, GSTM3, FCRL3, XXYLT1, LBP, PRTN3, SIGLEC12, CHRDL2, INPP5B, POGLUT1, CLEC1B, IL5RA, DPEP1, IGFLR1, SERPINF2, MFGE8, ACHE, GLCE, ST6GALNAC6, VAV1, TNFRSF11A, CEL, SPOCK3, SIRPA, PKDCC, IL18R1, BTNL8, CD5L, PGLYRP2, CXCL10, RNPEP, ADAM22, DKK1, THBS4, SWAP70, IL12B, CPA4, SIGLEC14, LILRB1, IL10RB, CRYZ, NTRK3, CCL25, KLK7, APOH, CA6, IDO1, PLXNA1, LPA, GDI2, APOL1, PDGFRB, PLXNC1, TNFRSF19, LILRA4, OBP2B, PCOLCE2, RGMB, PCOLCE, SRL, GGH, IL36R, C3, CRISP2, B3GNT8, ANG, EFEMP1, TAPBPL, RMDN1, FCRL1, ADA2, RTN4R, CA3, THSD1, QSOX1, DSG2, NID2, C1RL, SPINT2, SHBG, LRPAP1, WFIKKN1, RIDA, IL1R2, FBLN1, AP1G2, PTHLH, SPINK5, C4BPA, BST1, TEPSIN, F7, SERPINA11, CCL8, HAVCR2, CFI, CPXM1, CTSF, CFHR4, GP5, NTN4, RELT, CRTAC1, KLK13, DEFB1, PSAP, SCARF2, ADM, CTSH, TIE1, RSPO4, EDAR, WARS1, CDH11, LY9, LMAN2L, ST3GAL6, TFF1, SELP, SEMA5A, LRP11, CD274, CA13, IGF2R, DCBLD2, APOA5, ENPP5, QPCT, MMP1, ADH7, CTRB1, COL6A1, OLFM1, UNC5D, SCUBE1, PSAPL1, TXNDC15, SLAMF7, PIP, FGFBP3, IL12RB2, SERPINF1, APOF, F10, FAM151A, S100A7, SMPD1, CBLN1, ULBP3, PDLIM4, NRP1, GSTA1, TMEM190, TMEM132C, CRTAM, GFRA1, MMP12, LECT2, GP6, CTSB, SPINK6, HGFAC, NAGK, PF4V1, PREP, DEFB104A, ART3, EMILIN3, SULT2A1, CA10, RRM2B, LMNB1, PDIA5, OAF, CBR1, ISG15, FLRT3, SMOC1, DSC2, ENDOU, FCGR2B, FAM3D, IL1RAP, TMEM106B, FRZB, CBR3, CCL23, UXS1, RNASE6, PCYOX1, MTRF1L, ACP1, ALCAM, LRP8, AZU1, KLK8, QPCTL, CNP, APMAP, HDHD2, HBZ, IL17RD, SIRPG, PLAUR, RNASE2, CCL16, RFESD, CNTN1, TF, AKR7A2, ACP6, HS6ST1, CST1, ACP5, SHMT1, PDGFD, CLEC3B, PCSK1, ANGPTL1, FAM20A, CST4, LRP12, RPN1, LILRA3, VEGFC, QDPR, PRSS22, DKK2, CHL1, GPC1, CD14, NOG, FSTL1, PPA1, LILRB5, FCN1, PDCD1LG2, REG1A, ESAM, MAN1C1, MMP8, NPTXR, DNER, REG3G, GPC5, PROK2, CRELD1, AMY2B, FABP1, RGMA, PPT1, CPZ, ZG16B, ROR1, MFAP2, FCGR3B, CST2, TIRAP, HSD17B14, LILRA5, ADAM19, PDCD5, SCG3, PEAR1, LAMC2, IL1R1, SPARCL1, CPQ, IL15RA, B4GALT2, BCAN, NUDT12, SPON2, MAPK13, PSG3, ATP1B2, IDUA, POGLUT3, BPIFA2, CREG1, SPOCK2, LEAP2, GZMM, ADH5, LEPR, TYRO3, FAM171B, MMP10, MXRA7, CD8A, RECQL, IL23R, DEFA1, C1QTNF5, LSAMP, CFHR1, CXCL6, ENTPD5, SEMA4C, MANEA, COCH, EPHA2, PGLYRP1, ADAM23, SHANK3, SLITRK3, FUT3, FKBP7, NLGN2, MCAM, GALNT16, MMP7, ASIP, CDNF, RARRES1, TNFRSF6B, GP1BA, MGAT4B, PLG, APCS, TREM1, LGALS4, SEMA3C, LILRB2, PEBP1, ENTPD1, TMEM132D, RNASE4, GSTP1, GALP, PCBD1, BPI, PRSS57, COLEC12, GFRA2, CASP3, REG4, LRRN1, ENPP7, CNTN5, LHB, FCN3, OAS1, FN1, EVA1C, AFP, CALCOCO2, C1QTNF3, NEGR1, TEK, BPIFB1, SECTM1, MGP, SPINK2, BTD, ITIH2, NQO1, B4GALT1, ARFIP1, FGL1, PRDX6, CCDC126, CCL27, CLN5, C1QC, ART4, AOC1, ASPH, CAPG, MANSC4, PYY, CD59, FCN2, CPM, LGMN, CNTNAP2, CD55, CRLF1, VWC2, APOBEC3G, CA1, C5, KLK10, GRAMD1C, AKR1B1, SERPINE2, CYTL1, CCL5, ITIH5, GNPTG, CHST12, PSMB1, C7, PPIE, OXT, LANCL1, GNLY, UGT1A6, IL1RN, PXDN, GHR, VWA2, MAPKAPK2, IL17RB, SERPINA1, NPNT, CCL4, ESD, WFDC5, MANF, ALDH3A1, CPB1, OSCAR, LIPN, NCAM2, PPIL1, UNC5C, NT5C, CCL4L1, KNG1, HPX, CPB2, LRRC15, TPST1, CCN5, CTSD, COL18A1, CFH, THBS2

Column: Table_1.xlsx-Table_S2-Table_S2_Results_of_MR_analysis
Genes (61): IL1R1, IL23R, WARS1, RNASE4, IL11RA, IL12B, EBI3, LMAN2L, FCGR2B, CTRB1, MMP10, IL16, TYMP, COLEC12, ERAP2, PPID, LPA, PI3, GP6, LGALS9, IL1R2, LECT2, ACHE, TNFAIP6, SNCA, LY9, GSN, FCGR3B, UBASH3B, BST1, SIGLEC6, ICAM1, ICOSLG, PDLIM4, RSPO3, CRP, POMGNT2, GSTO1, GP1BA, LSAMP, HP, CCNH, ADAM23, CCL8, UGT1A6, IL7R, ERAP1, SLAMF7, PTGFRN, C5, MSMB, IL18R1, SIRPG, PAM, HSP90B1, POGLUT1, RNPEP, CTSH, IL7, PKDCC, INPP5B
